Paper: PMC6361806
Gene lists read by software from the paper's tables and supplementary files (Rummagene). Names were converted to human gene symbols, whatever the organism studied; row order is not kept.

Column: fgene-10-00013.nxml--Gene_names
Caption: studied as driver genes of COAD in the existing literature. Meanwhile, among the rest **5**  Top 10 predictions of OncodriveCLUSTBRCAACTN4AFF2ATP2B3AVPR1BCASRCMYA5DIS3LEPB41L2FBXW8KCND3COADAKAP12C3orf20COL1A2DOK1FNDC1MSRB3NCOA2NPHS1NRAPPCDHB13
Genes (20): EPB41L2, MSRB3, FNDC1, DOK1, AVPR1B, AFF2, CMYA5, ACTN4, CASR, COL1A2, ATP2B3, KCND3, FAM194C, PCDHB13, DIS3L, NRAP, FBXW8, NPHS1, AKAP12, NCOA2
